Gene lists read by software from the paper's tables and supplementary files (Rummagene). Names were converted to human gene symbols, whatever the organism studied; row order is not kept.

Genes (852): AASDH, ABCA2, ABCB1, ABHD3, ABTB3, ACAP3, ACAT2, ACER3, ACSL3, ACTB, ACVR1C, ACYP1, ADAM10, ADAP2, ADARB2, ADCY8, ADD1, ADD3, ADGRB1, ADGRV1, AGAP1, AGPAT4, AGTPBP1, AK5, AKAP12, AKAP13, ALCAM, ALDOA, AMER2, ANKRD12, ANKRD18A, ANKRD28, ANKRD37, ANKS1A, ANKZF1, ANO4, ANXA4, APBB2, APC, APC2, APIP, APLP1, APOE, ARAP2, ARFRP1, ARHGAP22, ARHGEF4, ARIH2, ARL17B, ARMH4, ARPP19, ARPP21, ASAP2, ASIC2, ASPNAT, ASPSCR1, ASRGL1, ASTN2, ATF4, ATF7IP, ATN1, ATP1B1, ATP2B4, ATP8A1, B3GAT1, B3GAT2, B4GALNT4, BACH2, BBS9, BBX, BCAS2, BMP2K, BMPR1A, BMPR1B, BPTF, BRD9, BRINP3, C12orf76, C1orf21, C3orf70, C6orf62, C8orf34, CA1, CA10, CACNA2D1, CACNB2, CADM1, CADPS2, CALD1, CAMK2D, CAMK2G, CAMK2N1, CAMKMT, CANX, CAPZB, CARMIL1, CAST, CBLN2, CCK, CCNL1, CCNL2, CCNY, CCS, CD63, CDC14B, CDH10, CDH12, CDH13, CDH9, CDHR3, CDK5RAP2, CDK5RAP3, CECR2, CELF2, CEP162, CEP85L, CFL1, CHD4, CHN1, CHN2, CHRDL1, CHRM3, CHST1, CIRBP, CKB, CLASRP, CLCN7, CLIP2, CLK1, CLSTN2, CLU, CNR1, CNTN4, CNTN5, CNTNAP2, CNTNAP4, CNTNAP5, COBL, COL11A1, COL16A1, COL21A1, COL5A2, COLGALT2, COMMD10, COPS9, CPE, CPEB2, CREB5, CREM, CRYAB, CRYBG3, CSGALNACT1, CSMD1, CSMD3, CSTB, CTNNA1, CTNNA2, CTNNA3, CTTNBP2, CUTA, CUX1, CXXC5, CYSTM1, DAB1, DACH1, DCC, DCLK2, DDT, DDX39A, DDX5, DENND2A, DENND5A, DGCR2, DGKB, DGKG, DLC1, DLGAP1, DMAP1, DNAJA4, DNAJC6, DNM2, DNM3, DOCK10, DOCK4, DOCK7, DOK5, DPP10, DPYD, DSCAM, DSCAML1, DSE, DTX1, DYNC1LI2, EDA, EDF1, EDIL3, EEF1A1, EEF1D, EGR1, EHMT1, EIF1, EIF2S2, EIF3G, ELAPOR2, ELL2, ELMO1, ELOB, ELOVL5, ELP4, EML2, ENC1, ENO1, EPB41L2, EPHA6, EPHB1, ERBB4, ESRRG, ETV1, EVA1C, EVI5L, FABP7, FAM107A, FAM13C, FAM171B, FAT3, FAU, FBXL7, FCHSD2, FDFT1, FEM1C, FGF1, FGF12, FGF14, FGGY, FIGN, FMNL2, FNBP1, FOS, FOSB, FOXO3, FRMD4A, FRMD4B, FRMD5, FSTL5, FTL, FUS, FUT9, GAB1, GAB2, GABARAPL2, GABBR1, GABRA2, GABRB1, GAK, GALNT13, GALNTL6, GBE1, GDI2, GHR, GIPC1, GLIS3, GNAI1, GNAO1, GNAS, GNG7, GPC6, GPCPD1, GPM6A, GPM6B, GPS2, GRIA4, GRID1, GRID2, GRIK1, GRIK2, GRIK4, GRIN3A, GRIP1, GRM3, GRM7, GRM8, H2AZ2, H3-3B, HDAC9, HIP1, HMGCS1, HMGN3, HNRNPA2B1, HNRNPA3, HNRNPH1, HNRNPK, HNRNPM, HNRNPU, HP1BP3, HPCAL1, HS6ST3, HSD17B12, HSP90AA1, HSPA1A, HSPA1B, HSPA8, HSPB1, HSPH1, IFNAR2, IFRD1, IGFBP5, IL1RAP, IL1RAPL1, IL1RAPL2, ILKAP, INSR, INTS11, INTS6, INTU, INVS, IQCJ-SCHIP1, IQCK, IQGAP1, IRS2, ITCH, ITGB8, ITM2C, ITPR2, JUNB, JUND, KAT2A, KAZN, KCNAB1, KCNC2, KCND2, KCNIP4, KCNK13, KCNQ5, KCTD8, KHDRBS3, KIAA0930, KIAA1217, KIF26B, KIFC3, KIRREL3, KLF12, KLF7, KLHL24, KLHL32, KLHL4, KMT5C, L3MBTL4, LAMA2, LAMTOR4, LCORL, LDLR, LDLRAD4, LEKR1, LENG8, LGALS1, LGI4, LHFPL6, LHPP, LIMS1, LIMS2, LINGO2, LMF1, LMF2, LMO3, LMTK1, LPP, LRCH3, LRP1, LRP1B, LRP6, LRRC3B, LRRC4C, LRRK2, LRRTM4, LSAMP, LSM7, LUZP2, MAD1L1, MAML3, MAN1A1, MAN2B1, MANBA, MAP3K5, MAP4K5, MAP7, MAPK12, MAPK4, MAPK8IP1, MARCHF1, MARCKS, MAT2A, MBNL1, MCM3AP, MDGA2, MEF2A, MEF2C, MEIS2, MFAP3L, MGAT4C, MGAT5, MICALL2, MINK1, MIS18BP1, MMD2, MMP16, MOB3B, MPPED2, MT3, MVB12B, MYH14, MYL6, MYLK, MYO1D, MYO6, MYO9B, NACA, NAV1, NAV2, NBPF19, NCAM2, NCAN, NCKAP5, NCOA7, NCOR2, NEBL, NECAB1, NECTIN3, NEDD9, NELL1, NENF, NFIA, NFIB, NFIC, NICOL1, NKAIN2, NKAIN3, NKTR, NLGN1, NLGN4X, NLGN4Y, NONO, NOVA1, NPAS3, NPC1, NPEPL1, NPTXR, NR3C2, NR4A1, NR6A1, NRG1, NRG3, NRGN, NRP1, NRXN1, NRXN3, NSMCE2, NSMF, NT5C2, NTNG1, OAZ2, OFD1, OGFRL1, OOEP, OPCML, OPHN1, PABPN1, PACS2, PAK2, PALLD, PAM, PAMR1, PCBP1, PCDH11Y, PCDH15, PCDH17, PCDH7, PCDH9, PCED1B, PCGF5, PCP4, PCSK5, PDE1A, PDE1C, PDE4B, PDE7B, PDGFD, PDZD2, PDZRN3, PDZRN4, PEBP1, PER1, PEX5L, PFDN5, PFKFB3, PHF10, PID1, PIK3C2A, PIK3C2B, PIP5K1B, PITPNC1, PKD2, PKP4, PLA2G4C, PLCH1, PLCL1, PLCXD3, PLD5, PLEKHA7, PLP1, PLXDC2, PNPLA7, POC1B, POLR2L, POU3F2, POU6F2, PPARGC1A, PPDPF, PPFIA1, PPIA, PPM1B, PPP2R2B, PPP2R3A, PREX1, PRIM2, PRKCA, PRKD1, PRKG1, PRMT1, PRNP, PRP4K, PRPF38B, PRUNE2, PSAP, PSD3, PSEN1, PSME4, PSRC1, PTBP1, PTCHD4, PTMA, PTPRD, PTPRG, PTPRK, PTPRT, PTPRZ1, PXK, QKI, RAB31, RAB33A, RAB40B, RAB5A, RABAC1, RALGDS, RALYL, RAMP1, RANBP17, RAPGEF1, RASGRF2, RBFOX1, RBMX, RBPJ, REEP3, REL, RERGL, RFNG, RFX3, RFX4, RGN, RGS12, RGS20, RGS6, RHOBTB1, RHPN1, RIN3, RNF13, RNF213, RNF220, RNH1, ROBO1, ROBO2, ROGDI, RORA, RORB, RPL10, RPL11, RPL12, RPL13, RPL13A, RPL18, RPL19, RPL23, RPL23A, RPL24, RPL27, RPL27A, RPL28, RPL29, RPL30, RPL31, RPL32, RPL35, RPL36, RPL36AL, RPL37, RPL37A, RPL38, RPL41, RPL8, RPLP1, RPLP2, RPS11, RPS12, RPS13, RPS15, RPS16, RPS17, RPS18, RPS19, RPS19BP1, RPS2, RPS20, RPS23, RPS24, RPS25, RPS27A, RPS28, RPS29, RPS3, RPS4X, RPS4Y1, RPS6, RPS6KA2, RPS6KA5, RPS6KB2, RPS8, RPS9, RPSA, RTCB, RUNX1, RYBP, RYR3, S100A6, SAFB2, SAT1, SBF1, SCG2, SCG3, SCLT1, SCN1A, SDK1, SEC14L5, SEL1L, SELENOK, SELENOW, SEMA6D, SEPTIN7, SERF2, SERINC5, SERPINH1, SETX, SEZ6L, SF1, SFSWAP, SGCD, SGCZ, SGMS1, SH3GL3, SH3GLB2, SHC2, SHROOM3, SHTN1, SIK3, SIRT2, SLAIN1, SLC12A2, SLC16A9, SLC17A7, SLC1A2, SLC20A2, SLC22A15, SLC24A2, SLC35F1, SLC39A11, SLC4A4, SLC4A7, SLC8A1, SLIT2, SNCG, SNRNP70, SNRPD2, SNTG1, SNX29, SON, SORBS1, SORCS1, SORCS3, SORL1, SOX4, SOX9, SPAG9, SPARC, SPARCL1, SPATA6, SPG11, SPOCK1, SPOCK2, SPPL2B, SPRED1, SPSB3, SQLE, SQSTM1, SRCIN1, SREBF2, SRGAP2, SRGAP2B, SRP14, SRRM1, SRRM2, SRSF2, SS18, SST, ST3GAL5, ST6GALNAC3, STAG1, STARD3, STMN1, STMN4, STRIP2, STX8, STXBP4, STXBP6, SUMF1, SV2C, SVIL, SYAP1, SYNDIG1, SYNJ2, SYNPR, SYT1, SYT11, SYT17, TAB2, TAFA1, TAFA2, TALDO1, TAOK3, TBC1D22A, TCEAL4, TECPR2, TENM2, TENM3, TESK2, TET2, TEX264, TF, TFRC, TGFB1, THSD7A, TIMM23B, TIMP3, TMBIM6, TMC7, TMEFF2, TMEM151A, TMEM165, TMEM184B, TMEM196, TMEM219, TMEM259, TMEM47, TMSB10, TMSB4X, TNIK, TNK2, TNR, TNRC18, TOM1L2, TOX3, TPD52L2, TPPP, TPT1, TRHDE, TRIM2, TRIR, TRPM3, TRPS1, TSC2, TSHZ1, TSHZ2, TSPAN7, TTC28, TTC7A, TTF1, TTYH1, TTYH3, TUBA1A, TUBA1B, TUBB2A, TUBB4A, UBA1, UBA52, UBB, UBC, UBE2G1, UBL3, UBL5, UBXN1, UNC13C, UNC5C, UNC5D, UPF3A, UPF3B, USP32, USP53, UST, UTY, UVSSA, VASH1, VGF, VPS28, VPS35L, VSTM2B, WASHC1, WWC1, WWOX, WWTR1, XKR4, XRCC4, XYLT1, YJU2B, ZEB2, ZFAND5, ZFPM2, ZFX, ZFYVE16, ZKSCAN1, ZMAT3, ZMIZ1, ZNF135, ZNF208, ZNF331, ZNF365, ZNF385D, ZNF428, ZNF565, ZNF608, ZNF611, ZNF644, ZNF75A, ZNF804A, ZNF83, ZSWIM6
Column: Table_3.XLSX-L2_3-Symbol

Genes (864): ABCA2, ABCC4, ABCF1, ABHD17A, ABI1, ABL1, ABLIM1, ACAP3, ACER3, ACOT11, ACTB, ACTG1, ADAM10, ADAMTSL3, ADD1, ADGRG1, AFF1, AGAP1, AGPAT4, AHCYL2, AK5, AKAP12, AKAP13, ALCAM, ALDOA, AMFR, ANAPC5, ANKAR, ANKIB1, ANKRD12, ANKRD28, ANKS1A, ANO4, ANO6, AP1B1, APBB2, APC2, APLP1, APOE, ARAP2, ARFRP1, ARHGAP15, ARHGAP22, ARHGAP29, ARHGAP5, ARIH2, ARL17B, ARMH4, ARPP19, ARPP21, ARSB, ARSJ, ASAP2, ASIC2, ASPSCR1, ASRGL1, ASTN2, ASXL1, ATF4, ATF7IP, ATG16L2, ATM, ATN1, ATP1B1, ATP1B2, ATP6AP1, ATP8A1, ATRNL1, AVPI1, B3GAT2, BAALC, BACH2, BBS9, BBX, BCAR1, BMI1, BMP2K, BMPR1B, BPTF, BRINP3, BRWD3, BSG, BUD31, C12orf57, C12orf76, C1orf21, C6orf62, C8orf34, CA10, CACNA2D1, CACNB2, CADM1, CADPS2, CALD1, CALN1, CAMK2D, CAMK2G, CAMK2N1, CANX, CAPS2, CAPZB, CARMIL1, CAST, CAV1, CBLB, CBLN2, CCDC174, CCK, CCM2, CCNY, CCS, CD226, CD81, CDC14B, CDH10, CDH12, CDH20, CDH9, CDHR3, CDK5RAP3, CECR2, CELF2, CEP350, CEP85L, CFL1, CGGBP1, CHN1, CHRDL1, CHRM3, CIRBP, CKB, CLDN11, CLIP2, CLSTN2, CLU, CNR1, CNTN4, CNTN5, CNTNAP2, CNTNAP4, CNTNAP5, COBLL1, COL11A1, COL16A1, COL5A2, COL6A1, COLGALT2, COPE, CPE, CPEB2, CRACD, CREB5, CRH, CRIM1, CSMD1, CSMD3, CSNK1A1, CSTB, CTNNA1, CTNNA2, CTNNA3, CTNNB1, CTSB, CTTNBP2, CUTA, CUX1, CXXC1, CXXC4, CXXC5, CYSTM1, CZIB, DAD1, DCC, DCHS2, DDT, DGKB, DIAPH2, DICER1, DIP2B, DIPK2A, DLC1, DLG1, DLGAP1, DMTF1, DNAJB2, DNAJB6, DNM2, DNM3, DNPH1, DOCK10, DOCK4, DOCK7, DOCK9, DOK5, DONSON, DPP10, DPP6, DPYD, DRC11, DSCAM, DSCAML1, DSE, DTNA, ECE1, EDF1, EDIL3, EEF1A1, EEF2, EEIG1, EGR1, EHMT1, EIF1, EIF3G, EIF5, ELMO1, ENC1, EPB41L2, EPHA6, ERBB4, ESRRG, ETV1, ETV5, ETV6, FAM171A1, FAM171B, FAT3, FCHO1, FDFT1, FEZ1, FGD6, FGF1, FGF14, FGGY, FKBP2, FMNL2, FMNL3, FNBP1, FOS, FOXN3, FOXP2, FRMD4A, FRMD5, FSTL5, FTL, FUBP1, FUS, FUT8, FUT9, GAB2, GABARAPL2, GABBR1, GABRA2, GABRB1, GABRG1, GAK, GALNT13, GALNTL6, GBE1, GDI2, GHR, GNAO1, GNAS, GNG7, GPC5, GPC6, GPCPD1, GPM6A, GPM6B, GPR107, GPS2, GRID1, GRID2, GRIK1, GRIK2, GRIK3, GRIK4, GRIN3A, GRIP1, GRM3, GRM7, GRM8, H2AZ2, H3-3B, HDAC9, HES4, HIP1, HMGCS1, HMGN3, HNRNPA3, HNRNPK, HNRNPM, HNRNPU, HPS1, HS3ST4, HS3ST5, HS6ST3, HSD17B12, HSD17B14, HSP90AA1, HSPA1A, HSPA1B, HSPA5, HSPA8, HSPB1, ICE2, ID2, IFIT3, IFITM10, IGF2R, IL1RAP, IL1RAPL1, IL1RAPL2, INPP4B, INVS, IQCK, IRS2, ITCH, ITFG2, ITGA6, ITM2B, ITPR2, JAM2, JARID2, JUN, JUNB, JUND, KANSL1L, KAZN, KCNAB1, KCNC2, KCND2, KCNIP4, KCNQ5, KCNT2, KCTD8, KHDRBS3, KIAA0930, KIAA1217, KIAA1958, KIF26B, KIRREL3, KLF12, KLHDC1, KLHL24, KLHL32, KLHL4, KMT2C, L3MBTL4, LAMA2, LAMA4, LAMP1, LAMTOR1, LAMTOR5, LCORL, LDLRAD4, LENG8, LGALS1, LGI3, LHFPL2, LIFR, LIMA1, LINGO2, LIPA, LMAN2, LMO3, LPP, LRCH3, LRIG2, LRP1B, LRP6, LRRC3B, LRRC4C, LRRK2, LRRTM4, LSAMP, LSM14A, LSM7, LTBP1, LUZP2, MANBA, MAP4, MAP4K4, MAP4K5, MAPK4, MARCHF1, MARCKS, MBNL1, MBNL2, MBP, MDFIC, MDGA2, MEF2A, MEF2C, MGAT4C, MGAT5, MGLL, MID1, MMP16, MOB3B, MPPED2, MSI2, MT3, MTSS1, MTSS2, MYH14, MYLK, MYO18A, MYO1D, MYO6, MYOF, NAALADL2, NACA, NASP, NAV1, NAV2, NCAM2, NCAN, NCBP3, NCK1, NCOA2, NCOA3, NCOR2, NEBL, NECAB1, NECTIN3, NELFE, NELL1, NEO1, NFIA, NFIB, NFIC, NFIX, NICOL1, NKAIN2, NKAIN3, NKTR, NLGN1, NLGN4X, NLGN4Y, NONO, NOVA1, NPAS3, NPC1, NPTXR, NR6A1, NRG1, NRG3, NRGN, NRIP1, NRXN1, NRXN3, NSMCE2, NSMF, NT5C2, NTM, NTN4, NTNG1, NXN, NXPH2, OFD1, OLFM2, OOEP, OPCML, OSBPL9, OTUD7B, P2RX7, P4HA1, PAAF1, PABPN1, PALLD, PAM, PARD3, PCBP2, PCDH11X, PCDH11Y, PCDH15, PCDH7, PCDH9, PCP4, PCSK5, PDE1A, PDE1C, PDE3B, PDE4B, PDE6D, PDE7B, PDE8A, PDGFC, PDZD2, PDZRN3, PDZRN4, PEAK1, PEBP1, PELI2, PENK, PER1, PEX5L, PFDN5, PFKFB3, PHACTR1, PHACTR3, PHACTR4, PHF21A, PHLPP1, PHYHIPL, PICALM, PID1, PIGU, PIK3C2A, PIP4K2A, PITPNC1, PKD2, PKP4, PLCH1, PLD5, PLEKHA7, PLEKHG1, PLP1, PLPPR1, PLXDC2, PNPLA7, POC1B, POLR2I, POLR2J, POU6F2, PPCDC, PPDPF, PPP1R16B, PPP2R2A, PPP2R2B, PPP6R3, PRCP, PRDX1, PREX1, PRKCA, PRKD1, PRKG1, PRNP, PRRC2A, PRUNE2, PSAP, PSME4, PTCHD4, PTMA, PTOV1, PTPRD, PTPRE, PTPRG, PTPRJ, PTPRK, PTPRM, PTPRT, PTPRZ1, PWWP2A, QKI, RAB21, RAB33A, RABAC1, RALGDS, RALYL, RANBP17, RAP1B, RBCK1, RBFOX1, RBM47, RBM4B, RDX, REEP3, REPS1, RETREG1, REV3L, RFX3, RGS12, RGS6, RHOBTB1, RHOBTB3, RNF13, RNF130, RNF144A, RNF213, RNF220, RNH1, ROBO1, ROBO2, RORA, RORB, RPL10, RPL11, RPL12, RPL13, RPL18, RPL23, RPL23A, RPL24, RPL27, RPL27A, RPL28, RPL29, RPL30, RPL31, RPL32, RPL35, RPL36, RPL37, RPL37A, RPL38, RPL41, RPL8, RPLP1, RPLP2, RPN2, RPS12, RPS15, RPS17, RPS19BP1, RPS2, RPS20, RPS23, RPS24, RPS25, RPS27A, RPS28, RPS29, RPS4X, RPS5, RPS6, RPS9, RPSA, RRP1, RUNX1, RYBP, RYR3, S100A6, SAP30BP, SAT1, SCG2, SCLT1, SCN1A, SEC11A, SEC61B, SEL1L, SEL1L3, SELENOK, SELENOW, SEMA3E, SEMA6D, SEMA7A, SEPTIN7, SERF2, SERINC5, SETX, SEZ6L, SF1, SFMBT2, SFPQ, SFSWAP, SGCZ, SH3BGRL, SH3D19, SH3GL3, SH3RF1, SHC4, SHLD1, SHTN1, SIK3, SIPA1L3, SLC12A2, SLC16A9, SLC17A7, SLC1A2, SLC1A3, SLC1A4, SLC22A23, SLC24A2, SLC35F1, SLC38A11, SLC38A2, SLC39A11, SLC39A6, SLC44A1, SLC4A7, SLC7A5, SLC8A1, SLC9A9, SLCO3A1, SLIT2, SNCG, SNRNP70, SNTG1, SNX24, SNX29, SON, SORBS1, SORCS1, SORCS2, SORCS3, SORL1, SOX5, SPAG9, SPARCL1, SPART, SPATA6, SPOCK1, SPOCK3, SPRED1, SPSB3, SRCIN1, SREBF2, SRGAP2, SRGAP2B, SRP14, SRRM2, SRSF2, SRSF6, SSR3, SST, ST3GAL6, ST8SIA1, STAG1, STARD13, STAT3, STAT5B, STMN1, STMN4, STX8, SUMF1, SYAP1, SYNDIG1, SYNE2, SYNPR, SYNRG, SYT1, SYT11, SYT17, SZT2, TAB2, TACC1, TAF3, TAFA1, TAFA2, TALDO1, TAOK3, TAPBP, TBC1D22A, TBC1D4, TBL1X, TCEAL4, TCF12, TCF7L2, TDRD3, TEAD1, TENM2, TENM3, TESK2, TFRC, THSD7A, TIMM23B, TIMP3, TJP1, TLL1, TMBIM6, TMC7, TMEFF2, TMEM151A, TMEM163, TMEM164, TMEM184B, TMEM196, TMSB10, TMSB4X, TNC, TNIK, TNK2, TNR, TOM1L2, TOX, TPD52L2, TPPP, TPR, TPT1, TRA2A, TRAK1, TRHDE, TRIB2, TRIM2, TRIM26, TRIP11, TRPM3, TRPS1, TSC2, TSC22D2, TSHZ2, TSPAN7, TTC28, TTYH3, TUBA1A, TUBA1B, TUBB2A, TUBB4A, UBA1, UBB, UBC, UBE2G2, UBE2Q2, UBL3, UBXN1, UFL1, UNC13C, UNC5C, UNC5D, UPF2, UPF3A, UPF3B, UQCC3, USP24, USP32, USP53, USPL1, UST, UTRN, UTY, UVRAG, VGF, VPS28, VSTM2B, VWC2, VWC2L, WDR11, WWC1, WWOX, WWP1, WWP2, XKR4, XRCC4, XYLT1, YPEL2, YWHAQ, ZBTB20, ZC3H11A, ZCCHC3, ZEB2, ZFAND5, ZFPM2, ZFYVE16, ZKSCAN1, ZMAT3, ZNF135, ZNF146, ZNF208, ZNF281, ZNF331, ZNF33A, ZNF358, ZNF365, ZNF385D, ZNF428, ZNF565, ZNF680, ZNF704, ZNF710, ZNF717, ZNF804A, ZNF804B, ZNF98
Column: Table_3.XLSX-L4-Ensemble_id

Genes (865): ABCA2, ABCC4, ABCF1, ABHD17A, ABI1, ABL1, ABLIM1, ACAP3, ACER3, ACOT11, ACTB, ACTG1, ADAM10, ADAMTSL3, ADD1, ADGRG1, AFF1, AGAP1, AGPAT4, AHCYL2, AK5, AKAP12, AKAP13, ALCAM, ALDOA, AMFR, ANAPC5, ANKAR, ANKIB1, ANKRD12, ANKRD28, ANKS1A, ANO4, ANO6, AP1B1, APBB2, APC2, APLP1, APOE, ARAP2, ARFRP1, ARHGAP15, ARHGAP22, ARHGAP29, ARHGAP5, ARIH2, ARL17B, ARMH4, ARPP19, ARPP21, ARSB, ARSJ, ASAP2, ASIC2, ASPSCR1, ASRGL1, ASTN2, ASXL1, ATF4, ATF7IP, ATG16L2, ATM, ATN1, ATP1B1, ATP1B2, ATP6AP1, ATP8A1, ATRNL1, AVPI1, B3GAT2, BAALC, BACH2, BBS9, BBX, BCAR1, BMI1, BMP2K, BMPR1B, BPTF, BRINP3, BRWD3, BSG, BUD31, C12orf57, C12orf76, C1orf21, C6orf62, C8orf34, CA10, CACNA2D1, CACNB2, CADM1, CADPS2, CALD1, CALN1, CAMK2D, CAMK2G, CAMK2N1, CANX, CAPS2, CAPZB, CARMIL1, CAST, CAV1, CBLB, CBLN2, CCDC174, CCK, CCM2, CCNY, CCS, CD226, CD81, CDC14B, CDH10, CDH12, CDH20, CDH9, CDHR3, CDK5RAP3, CECR2, CELF2, CEP350, CEP85L, CFL1, CGGBP1, CHN1, CHN2, CHRDL1, CHRM3, CIRBP, CKB, CLDN11, CLIP2, CLSTN2, CLU, CNR1, CNTN4, CNTN5, CNTNAP2, CNTNAP4, CNTNAP5, COBLL1, COL11A1, COL16A1, COL5A2, COL6A1, COLGALT2, COPE, CPE, CPEB2, CRACD, CREB5, CRH, CRIM1, CSMD1, CSMD3, CSNK1A1, CSTB, CTNNA1, CTNNA2, CTNNA3, CTNNB1, CTSB, CTTNBP2, CUTA, CUX1, CXXC1, CXXC4, CXXC5, CYSTM1, CZIB, DAD1, DCC, DCHS2, DDT, DGKB, DIAPH2, DICER1, DIP2B, DIPK2A, DLC1, DLG1, DLGAP1, DMTF1, DNAJB2, DNAJB6, DNM2, DNM3, DNPH1, DOCK10, DOCK4, DOCK7, DOCK9, DOK5, DONSON, DPP10, DPP6, DPYD, DRC11, DSCAM, DSCAML1, DSE, DTNA, ECE1, EDF1, EDIL3, EEF1A1, EEF2, EEIG1, EGR1, EHMT1, EIF1, EIF3G, EIF5, ELMO1, ENC1, EPB41L2, EPHA6, ERBB4, ESRRG, ETV1, ETV5, ETV6, FAM171A1, FAM171B, FAT3, FCHO1, FDFT1, FEZ1, FGD6, FGF1, FGF14, FGGY, FKBP2, FMNL2, FMNL3, FNBP1, FOS, FOXN3, FOXP2, FRMD4A, FRMD5, FSTL5, FTL, FUBP1, FUS, FUT8, FUT9, GAB2, GABARAPL2, GABBR1, GABRA2, GABRB1, GABRG1, GAK, GALNT13, GALNTL6, GBE1, GDI2, GHR, GNAO1, GNAS, GNG7, GPC5, GPC6, GPCPD1, GPM6A, GPM6B, GPR107, GPS2, GRID1, GRID2, GRIK1, GRIK2, GRIK3, GRIK4, GRIN3A, GRIP1, GRM3, GRM7, GRM8, H2AZ2, H3-3B, HDAC9, HES4, HIP1, HMGCS1, HMGN3, HNRNPA3, HNRNPK, HNRNPM, HNRNPU, HPS1, HS3ST4, HS3ST5, HS6ST3, HSD17B12, HSD17B14, HSP90AA1, HSPA1A, HSPA1B, HSPA5, HSPA8, HSPB1, ICE2, ID2, IFIT3, IFITM10, IGF2R, IL1RAP, IL1RAPL1, IL1RAPL2, INPP4B, INVS, IQCJ-SCHIP1, IQCK, IRS2, ITCH, ITFG2, ITGA6, ITM2B, ITPR2, JAM2, JARID2, JUN, JUNB, JUND, KANSL1L, KAZN, KCNAB1, KCNC2, KCND2, KCNIP4, KCNQ5, KCNT2, KCTD8, KHDRBS3, KIAA0930, KIAA1217, KIAA1958, KIF26B, KIRREL3, KLF12, KLHDC1, KLHL24, KLHL32, KLHL4, KMT2C, L3MBTL4, LAMA2, LAMA4, LAMP1, LAMTOR1, LAMTOR5, LCORL, LDLRAD4, LENG8, LGALS1, LGI3, LHFPL2, LIFR, LIMA1, LINGO2, LIPA, LMAN2, LMO3, LPP, LRCH3, LRIG2, LRP1B, LRP6, LRRC3B, LRRC4C, LRRK2, LRRTM4, LSAMP, LSM14A, LSM7, LTBP1, LUZP2, MANBA, MAP4, MAP4K4, MAP4K5, MAPK4, MARCHF1, MARCKS, MBNL1, MBNL2, MBP, MDFIC, MDGA2, MEF2A, MEF2C, MGAT4C, MGAT5, MGLL, MID1, MMP16, MOB3B, MPPED2, MSI2, MT3, MTSS1, MTSS2, MYH14, MYLK, MYO18A, MYO1D, MYO6, MYOF, NAALADL2, NACA, NASP, NAV1, NAV2, NCAM2, NCAN, NCBP3, NCK1, NCOA2, NCOA3, NCOR2, NEBL, NECAB1, NECTIN3, NELFE, NELL1, NEO1, NFIA, NFIB, NFIC, NFIX, NICOL1, NKAIN2, NKAIN3, NKTR, NLGN1, NLGN4X, NLGN4Y, NONO, NOVA1, NPAS3, NPC1, NPTXR, NR6A1, NRG1, NRG3, NRGN, NRIP1, NRXN1, NRXN3, NSMCE2, NSMF, NT5C2, NTM, NTN4, NTNG1, NXN, NXPH2, OFD1, OLFM2, OOEP, OPCML, OSBPL9, OTUD7B, P2RX7, P4HA1, PAAF1, PABPN1, PALLD, PAM, PARD3, PCBP2, PCDH11X, PCDH11Y, PCDH15, PCDH7, PCDH9, PCP4, PCSK5, PDE1A, PDE1C, PDE3B, PDE4B, PDE6D, PDE7B, PDE8A, PDGFC, PDZD2, PDZRN3, PDZRN4, PEAK1, PEBP1, PELI2, PENK, PER1, PEX5L, PFDN5, PFKFB3, PHACTR1, PHACTR3, PHACTR4, PHF21A, PHLPP1, PHYHIPL, PICALM, PID1, PIGU, PIK3C2A, PIP4K2A, PITPNC1, PKD2, PKP4, PLCH1, PLD5, PLEKHA7, PLEKHG1, PLP1, PLXDC2, PNPLA7, POC1B, POLR2I, POLR2J, POU6F2, PPCDC, PPDPF, PPP1R16B, PPP2R2A, PPP2R2B, PPP6R3, PRCP, PRDX1, PREX1, PRKCA, PRKD1, PRKG1, PRNP, PRRC2A, PRUNE2, PSAP, PSME4, PTCHD4, PTMA, PTOV1, PTPRD, PTPRE, PTPRG, PTPRJ, PTPRK, PTPRM, PTPRT, PTPRZ1, PWWP2A, QKI, RAB21, RAB33A, RABAC1, RALGDS, RALYL, RANBP17, RAP1B, RBCK1, RBFOX1, RBM47, RBM4B, RDX, REEP3, REPS1, RETREG1, REV3L, RFX3, RGS12, RGS6, RHOBTB1, RHOBTB3, RNF13, RNF130, RNF144A, RNF213, RNF220, RNH1, ROBO1, ROBO2, RORA, RORB, RPL10, RPL11, RPL12, RPL13, RPL18, RPL23, RPL23A, RPL24, RPL27, RPL27A, RPL28, RPL29, RPL30, RPL31, RPL32, RPL35, RPL36, RPL37, RPL37A, RPL38, RPL41, RPL8, RPLP1, RPLP2, RPN2, RPS12, RPS15, RPS17, RPS19BP1, RPS2, RPS20, RPS23, RPS24, RPS25, RPS27A, RPS28, RPS29, RPS4X, RPS5, RPS6, RPS9, RPSA, RRP1, RUNX1, RYBP, RYR3, S100A6, SAP30BP, SAT1, SCG2, SCLT1, SCN1A, SEC11A, SEC61B, SEL1L, SEL1L3, SELENOK, SELENOW, SEMA3E, SEMA6D, SEMA7A, SEPTIN7, SERF2, SERINC5, SETX, SEZ6L, SF1, SFMBT2, SFPQ, SFSWAP, SGCZ, SH3BGRL, SH3D19, SH3GL3, SH3RF1, SHC4, SHLD1, SHTN1, SIK3, SIPA1L3, SLC12A2, SLC16A9, SLC17A7, SLC1A2, SLC1A3, SLC1A4, SLC22A23, SLC24A2, SLC35F1, SLC38A11, SLC38A2, SLC39A11, SLC39A6, SLC44A1, SLC4A7, SLC7A5, SLC8A1, SLC9A9, SLCO3A1, SLIT2, SNCG, SNRNP70, SNTG1, SNX24, SNX29, SON, SORBS1, SORCS1, SORCS2, SORCS3, SORL1, SOX5, SPAG9, SPARCL1, SPART, SPATA6, SPOCK1, SPOCK3, SPRED1, SPSB3, SRCIN1, SREBF2, SRGAP2, SRGAP2B, SRP14, SRRM2, SRSF2, SRSF6, SSR3, SST, ST3GAL6, ST8SIA1, STAG1, STARD13, STAT3, STAT5B, STMN1, STMN4, STX8, SUMF1, SYAP1, SYNDIG1, SYNE2, SYNPR, SYNRG, SYT1, SYT11, SYT17, SZT2, TAB2, TACC1, TAF3, TAFA1, TAFA2, TALDO1, TAOK3, TAPBP, TBC1D22A, TBC1D4, TBL1X, TCEAL4, TCF12, TCF7L2, TDRD3, TEAD1, TENM2, TENM3, TESK2, TFRC, THSD7A, TIMM23B, TIMP3, TJP1, TLL1, TMBIM6, TMC7, TMEFF2, TMEM151A, TMEM163, TMEM164, TMEM184B, TMEM196, TMSB10, TMSB4X, TNC, TNIK, TNK2, TNR, TOM1L2, TOX, TPD52L2, TPPP, TPR, TPT1, TRA2A, TRAK1, TRHDE, TRIB2, TRIM2, TRIM26, TRIP11, TRPM3, TRPS1, TSC2, TSC22D2, TSHZ2, TSPAN7, TTC28, TTYH3, TUBA1A, TUBA1B, TUBB2A, TUBB4A, UBA1, UBB, UBC, UBE2G2, UBE2Q2, UBL3, UBXN1, UFL1, UNC13C, UNC5C, UNC5D, UPF2, UPF3A, UPF3B, UQCC3, USP24, USP32, USP53, USPL1, UST, UTRN, UTY, UVRAG, VGF, VPS28, VSTM2B, VWC2, VWC2L, WDR11, WWC1, WWOX, WWP1, WWP2, XKR4, XRCC4, XYLT1, YPEL2, YWHAQ, ZBTB20, ZC3H11A, ZCCHC3, ZEB2, ZFAND5, ZFPM2, ZFYVE16, ZKSCAN1, ZMAT3, ZNF135, ZNF146, ZNF208, ZNF281, ZNF331, ZNF33A, ZNF358, ZNF365, ZNF385D, ZNF428, ZNF565, ZNF680, ZNF704, ZNF710, ZNF717, ZNF804A, ZNF804B, ZNF98
Column: Table_3.XLSX-L4-Symbol

Genes (775): ABCB1, ABCC4, ACER3, ACTB, ADAMTS4, ADAMTSL3, ADGRV1, ADORA1, AFDN, AFG2A, AGAP1, AGO2, AGPAT4, AHCYL2, AK5, AKAP13, ALCAM, ALDOA, AMFR, ANAPC5, ANKAR, ANKFN1, ANKIB1, ANKRD18A, ANKRD28, ANKS1A, ANO4, ANP32A, ANTXR1, APC, APLP1, APOD, APPBP2, ARAP2, ARFGAP2, ARFIP1, ARHGAP21, ARHGAP22, ARHGAP35, ARHGEF1, ARID1A, ARL17B, ARL4C, ARL8A, ARPP19, ARPP21, ASIC2, ASTN2, ATL3, ATM, ATP1B1, ATP1B2, ATP2C2, ATP6AP1, ATP8A1, ATRNL1, B2M, B3GAT1, BAALC, BACE1, BACH2, BCAR3, BCL11B, BMPR1A, BOD1L1, BPTF, BRD10, BRINP3, BSG, BTBD3, BTBD7, BTF3, C12orf76, C19orf53, C1orf21, C6orf62, C8orf34, C9orf85, CA10, CACHD1, CACNA2D1, CACNB2, CADM1, CADPS2, CALD1, CAMK2D, CAMK2G, CAMK2N1, CANX, CAPN7, CARMIL1, CASK, CAST, CCK, CCN2, CCNY, CDC14B, CDC16, CDC73, CDH10, CDH12, CDH13, CDH9, CDHR3, CDK5RAP3, CEP135, CEP164, CEP85L, CEP97, CFL1, CGGBP1, CHD1L, CHN1, CHRM3, CHRM5, CHST1, CHST11, CIRBP, CKB, CLDN11, CLSTN2, CLU, CNTN4, CNTN5, CNTNAP2, CNTNAP3, CNTNAP3B, CNTNAP5, COL11A1, COL16A1, COL4A1, COL4A3, COL5A2, COL6A1, CPE, CPEB2, CRADD, CREB5, CREM, CRIM1, CRYAB, CSMD1, CSMD3, CSPG5, CSTB, CTNNA2, CTNNA3, CTNNB1, CTSB, CTTNBP2, CUTA, CUX1, CWF19L2, CXXC4, CXXC5, CYB5R4, CYSTM1, CYTH1, DAB1, DACH1, DAD1, DCC, DCLK2, DCUN1D1, DDX5, DENND11, DGCR2, DGKB, DGKD, DGKG, DIAPH2, DIP2A, DIP2B, DLC1, DLGAP1, DMAP1, DNAJB2, DNAJC6, DOCK10, DOCK4, DOCK7, DONSON, DPH6, DPP10, DPP6, DPYD, DRC11, DSCAM, DSCAML1, DTNA, EDF1, EEF1A1, EGR1, EHMT1, EIF1, EIF2S2, ELF2, ELL2, ELMO1, ELOVL5, ELP4, EML2, ENC1, ENDOD1, EPB41L2, EPC1, EPN2, EPS15, ERBB4, ESRRG, ETV1, ETV5, ETV6, EXOC3, FAM110B, FAM171A1, FAM171B, FAM229B, FARP2, FAU, FCHSD2, FGF1, FGF12, FGF14, FN1, FOS, FOSB, FOXP2, FRMD4A, FRYL, FSCN1, FSTL5, FTCDNL1, FTL, FUS, FUT9, GAB2, GABARAPL2, GABBR1, GABRB1, GALNTL6, GHR, GNAI2, GNAO1, GNAS, GPAA1, GPBP1, GPC5, GPC6, GPCPD1, GPM6A, GPM6B, GPR137B, GPR173, GPSM1, GRAMD1C, GRIA4, GRID2, GRIK1, GRIK2, GRIK4, GRIP1, GRM3, GRM7, GRM8, GRN, GSAP, H2AZ2, H3-3B, HBP1, HDAC9, HERPUD2, HIP1, HLA-A, HLA-C, HMGN3, HNRNPA2B1, HNRNPA3, HNRNPH1, HNRNPK, HNRNPM, HP1BP3, HPCAL1, HS3ST4, HS6ST3, HSP90AA1, HSPA1A, HSPA1B, HSPA8, HSPB1, HSPH1, HTR2C, IFI27L1, IGSF11, IL1RAPL2, IL4R, INF2, INPP4B, INVS, IQCK, ITCH, ITGA8, ITM2B, ITM2C, ITPR2, IVNS1ABP, JUND, KANK1, KAZN, KCNAB1, KCNC2, KCND2, KCNIP4, KCNQ5, KCNT2, KCTD12, KCTD8, KDM6A, KHDRBS3, KIAA0930, KIAA1217, KIZ, KLF13, KLHDC1, KLHL24, KLHL32, KLHL5, KMT2C, LAMTOR4, LANCL1, LARP7, LDLRAD4, LEPR, LGALS1, LHFPL6, LIMA1, LINC02798, LINGO2, LIPA, LMF2, LMO3, LMTK1, LPIN1, LPP, LRCH3, LRMDA, LRP1B, LRRC1, LRRC4C, LRRK2, LRRTM4, LSAMP, LSM7, LUZP2, MAGED2, MAML3, MAMLD1, MANBA, MAP3K5, MAP4K4, MAPK8IP1, MARCHF1, MARCKS, MAT2A, MBNL1, MBNL2, MCC, MCM3AP, MDFIC, MDGA2, MED14, MEF2A, MEF2C, MEIS2, MGAT4C, MGAT5, MGLL, MKRN3, MMD2, MMP16, MVB12B, MXI1, MYO16, MYO1D, MYO6, NACA, NAV1, NAV2, NBPF12, NCAM2, NCOA2, NCOA6, NCOR2, NEBL, NECAB1, NELFE, NFATC3, NFIA, NFIB, NFIX, NFKB1, NICOL1, NIPAL3, NKAIN2, NKTR, NLGN1, NLGN2, NLGN4X, NLGN4Y, NOS1, NOSIP, NOVA1, NPAS3, NPTXR, NR4A2, NRG1, NRG3, NRGN, NRP1, NRXN1, NRXN3, NSMF, NTM, NUP160, NXPH2, NXPH3, OAZ2, OFD1, OGFRL1, OPCML, OPHN1, PAAF1, PABPN1, PAG1, PCDH11X, PCDH11Y, PCDH17, PCDH7, PCDH9, PCED1B, PCGF5, PCP4, PCSK5, PCTP, PDE1A, PDE1C, PDE4B, PDE8A, PDGFA, PDZD2, PDZRN3, PDZRN4, PEAK1, PEBP1, PELI2, PEX5L, PFDN6, PFKFB3, PFN1, PHACTR1, PHACTR3, PHACTR4, PHC2, PHIP, PICALM, PIEZO2, PIK3C2B, PITPNC1, PKP4, PLCB4, PLCL1, PLCXD3, PLEKHA7, PLP1, PLXDC2, PNPLA7, POGZ, POLK, POLR2F, POU6F2, PPARD, PPARGC1A, PPFIA1, PPM1D, PPP1R16B, PPP2R2B, PPP2R3C, PREX1, PRIM2, PRKCA, PRKD1, PRNP, PRP4K, PRPF3, PRPF38B, PRRC2A, PRUNE2, PSAP, PSD3, PSME4, PTAR1, PTBP2, PTCHD4, PTMA, PTPRD, PTPRG, PTPRJ, PWWP3A, RAB10, RABAC1, RACK1, RALGAPA2, RALYL, RANBP17, RAPGEF1, RASGRF2, RBMS2, RBMX, REEP3, REV3L, RFX3, RFX4, RGN, RGS6, RGS9, RHPN1, RNF130, RNF213, RNF220, ROBO1, ROBO2, ROBO3, ROGDI, ROR1, RORA, RPL10, RPL11, RPL13, RPL18, RPL19, RPL23, RPL23A, RPL24, RPL27A, RPL31, RPL32, RPL35, RPL37, RPL37A, RPL38, RPL8, RPLP1, RPLP2, RPS12, RPS13, RPS15, RPS17, RPS18, RPS19, RPS20, RPS23, RPS24, RPS25, RPS27A, RPS28, RPS29, RPS4X, RPS4Y1, RPS5, RPS6, RPS8, RTTN, RUNX1, RYBP, RYR3, S100A6, SAMD4A, SCAF11, SCD5, SCG3, SCLT1, SDC3, SDCCAG8, SDK1, SEC11A, SEL1L, SEL1L3, SELENOW, SEMA3E, SEMA5A, SEPTIN7, SEPTIN8, SERF2, SERPINE2, SETX, SEZ6L, SF1, SGCZ, SGK1, SGMS1, SHROOM3, SIK3, SIPA1L3, SIRT1, SKA2, SLC10A7, SLC12A2, SLC17A7, SLC24A2, SLC24A3, SLC26A11, SLC30A10, SLC35F1, SLC38A2, SLC39A11, SLC48A1, SLC4A4, SLC7A1, SLC8A1, SLCO3A1, SLIT2, SLTM, SMURF1, SMURF2, SNCG, SNRNP70, SNRPD2, SNTG1, SNX29, SON, SORBS1, SORCS1, SORCS3, SORL1, SOX5, SPARCL1, SPART, SPATA22, SPOCK1, SPOCK2, SPOCK3, SREBF2, SRP14, SRSF2, ST3GAL5, ST6GAL1, ST6GALNAC3, STAG1, STARD3, STMN1, STMN4, STX8, SUCO, SULF1, SULF2, SUMF1, SYNDIG1, SYNE2, SYNJ2, SYNPR, SYT1, TAB2, TACC1, TAF3, TAFA2, TAOK3, TAPT1, TBC1D22A, TCEAL4, TCF12, TEAD1, TEF, TENM2, TENM3, TESK2, TF, TFRC, THSD7B, TIAM1, TIMP2, TLE1, TLE4, TMBIM6, TMEFF2, TMEM151A, TMEM163, TMEM59, TMSB10, TMSB4X, TNIK, TNK2, TNR, TNRC18, TOB1, TOX, TPPP, TRAK1, TRHDE, TRIM24, TRPM3, TRPS1, TSC22D2, TSHZ2, TSPAN3, TSPAN7, TTC27, TTYH3, TUBA1A, TUBA1B, TUBB2A, TUBB4A, TULP4, UBA1, UBALD2, UBAP1, UBB, UBC, UBE2H, UBE2Z, UBE4A, UBL3, UBXN2A, UNC13C, UNC5C, USP24, USP32, USP39, USP40, USP47, USP53, UST, UTY, VGF, VPS28, VPS54, VSTM2B, VWC2L, WAPL, WASHC3, WDR41, WLS, WSCD1, WWOX, WWP1, WWTR1, XKR4, XRRA1, XYLT1, YPEL2, YTHDC1, ZCCHC3, ZDHHC2, ZDHHC20, ZEB2, ZFAND5, ZHX3, ZKSCAN1, ZMAT3, ZMIZ1, ZNF160, ZNF208, ZNF266, ZNF277, ZNF345, ZNF365, ZNF385D, ZNF431, ZNF518A, ZNF565, ZNF644, ZNF708, ZNF75A, ZNF804A, ZNF804B, ZSWIM6
Column: Table_3.XLSX-L5_6-Ensemble_id

Paper: PMC7844401 (part 5 of 7)
